Paper: PMC11141929
Source: Rummagene, which extracts columns of genes from supplementary tables. Genes are given as human symbols even where the study used another organism, and not in the table's order.

Column: jciinsight-9-174127-s086.pdf-0-Symbol
Genes (16): C1QA C1QB C1QC C1R C1S C2 C3 C4A C4B C5 C5AR1 C6 C7 C8A C8B C8G

Column: jciinsight-9-174127-s086.pdf-0-Symbol_1
Genes (27): C4BPA C4BPB CD46 CD55 CD59 CFH CFHR1 CFHR2 CFI CLU COLEC10 COLEC11 COLEC12 CPN1 CPN2 CR1 CR2 CSMD1 CSMD2 CSMD3 ELANE F2 ITGAM ITGAX SERPING1 VSIG4 VTN

Column: jciinsight-9-174127-s086.pdf-1-Unnamed_1
Genes (10): C9 CFB CFD CFP FCN1 FCN2 FCN3 MASP1 MASP2 MBL2

Column: jciinsight-9-174127-s086.pdf-1-Unnamed_2
Genes (11): C1QBP C3AR1 C5AR1 C5AR2 CALR CD209 CD93 CFHR3 CFHR4 CFHR5 ITGB2

Column: jciinsight-9-174127-s086.pdf-2-Protein; jciinsight-9-174127-s089.xlsx-Supplementary_Table_2-Unnamed_1
Genes (23): C1QA C1QB C1QBP C1QC C1R C1S C3AR1 C4BPA C4BPB C5AR1 CALR CALR3 CD209 CD59 CD93 CLU CPN2 FCN1 FCN2 FCN3 MASP1 MBL2 VSIG4

Column: jciinsight-9-174127-s086.pdf-9-Complement_Proteins; jciinsight-9-174127-s086.pdf-12-Protein
Genes (17): C1QBP C1R C7 CALR CD55 CD59 CD93 CFH CFHR5 CFI CFP CLU COLEC11 CTSB FCN2 MASP1 SERPING1

Column: jciinsight-9-174127-s086.pdf-11-Protein; jciinsight-9-174127-s089.xlsx-Table_1-Unnamed_1; jciinsight-9-174127-s089.xlsx-Supplementary_Table_10-Unnamed_1
Genes (13): C1QA C1QB C1QC C4BPA C4BPB CD209 CD59 CD93 CLU FCN1 FCN2 FCN3 MBL2

Column: jciinsight-9-174127-s086.pdf-13-C9
Genes (6): C6 CFB CFH CFP CTSB ELANE

Column: jciinsight-9-174127-s086.pdf-14-Protein
Genes (32): C1QBP C1R C2 C3 C5 C6 C7 C9 CALR CD209 CD55 CD59 CD93 CFB CFD CFH CFHR5 CFI CFP CLU COLEC11 CTSB CTSG ELANE F2 FCN1 FCN2 FCN3 MASP1 MBL2 SERPING1 VTN

Column: jciinsight-9-174127-s086.pdf-17-Unnamed_0; jciinsight-9-174127-s088.pdf-0-Unnamed_0
Genes (28): C1QA C1QB C1QC C4BPA C6 C7 C8A C8B C8G CD59 CD93 CFB CFH CFHR1 CFHR4 CFHR5 CFI CLU COLEC10 COLEC11 CPN1 CPN2 F2 FCN2 FCN3 SERPING1 VSIG4 VTN

Column: jciinsight-9-174127-s086.pdf-18-Unnamed_0; jciinsight-9-174127-s088.pdf-1-Unnamed_0
Genes (16): C1R C1S C2 C3 C4A C4B C4BPB C5 C9 CALR CFD CFHR2 CR1L CTSG MASP1 MBL2

Column: jciinsight-9-174127-s089.xlsx-Fig_1-Unnamed_1
Genes (63): C1QA C1QB C1QBP C1QC C1R C1S C2 C3 C3AR1 C4A C4B C4BPA C4BPB C5 C5AR1 C5AR2 C6 C7 C8A C8B C8G C9 CALR CD209 CD46 CD55 CD59 CD93 CFB CFD CFH CFHR1 CFHR2 CFHR3 CFHR4 CFHR5 CFI CFP CLU COLEC10 COLEC11 COLEC12 CPN1 CPN2 CR1 CR2 CSMD1 CSMD2 CSMD3 ELANE F2 FCN1 FCN2 FCN3 ITGAM ITGAX ITGB2 MASP1 MASP2 MBL2 SERPING1 VSIG4 VTN
